Paper: PMC7617645
Source: Rummagene, which extracts columns of genes from supplementary tables. Genes are given as human symbols even where the study used another organism, and not in the table's order.

Column: EMS205005-supplement-Supplementary_Tables.docx-2-Nearest_gene
Genes (19): TEX2, CDC20B, TRPM6, ELP1, SATB2, CECR2, SLC25A21, CLDN14, ZHX2, TP73, PRIM1, GRHL2, SLC25A13, PDHA2, FTO, LRAT, VTI1A, HTR3A, CACNG4

Column: EMS205005-supplement-Supplementary_Tables.docx-3-Nearest_gene
Genes (20): TRPM6, ZNF578, WARS2, KIAA0513, HIVEP3, PRIM1, VTI1A, TNR, NPPC, FTO, CSF2, MPDZ, ABLIM3, ZNHIT3, SLC25A21, ZNF71, TNS3, CLDN14, IL21, ARID5B
